Gene lists read by software from the paper's tables and supplementary files (Rummagene). Names were converted to human gene symbols, whatever the organism studied; row order is not kept.

Genes (6): BAX, GAPDH, REG4, RPS6KB1, VEGFA, WNT5A
Column: 12885_2015_1435_MOESM1_ESM.doc-3-Names

Paper: PMC4469329
